Source: Rummagene, which extracts columns of genes from supplementary tables. Genes are given as human symbols even where the study used another organism, and not in the table's order.

Genes (7): HTRA3, LGALS3, CLEC3B, CTHRC1, GGT5, RCAN2, CXCL1
Column: 12935_2021_2321_MOESM1_ESM.docx-1-Gene_symbol; 12935_2021_Article_2321.nxml--Gene
Caption: There were significant differences in SNV scores among IC**1**  Additional file 1: Table S1. Pathological and clinical features of the original integrated clusters. Table S2. The correlation coefficients and P value between these seven key differentially expressed genes and SNV score. Table S3. The baseline of clinical features in GSE104580 and the cox univariate analysis

Paper: PMC8600893
